Paper: PMC4431685 (part 1 of 3)
Source: Rummagene, which extracts columns of genes from supplementary tables. Genes are given as human symbols even where the study used another organism, and not in the table's order.

Column: pone.0127007.s007.xlsx-Three_group_comparison_5000_set-Unnamed_1
Caption: was set at 5000 and unannotated and duplicate probes were removed were differentially expressed (**S1 Table**)  Gene selection analysis.Supplementary data on gene selection analysis when three groups were compared together (feature parameter set = 5000).(XLSX)  Click here for additional data file
Genes (2041): SLCO1B3, TTC9, NPIPB3, PDS5B, RUNDC3A, TENT5C, ZFC3H1, NEDD1, GALC, SSX2IP, CTDNEP1, OXR1, RPLP2, RGS22, RNASEH2C, UBA52, SCEL, SPEM2, ERGIC3, AASS, GEMIN4, TSPYL1, SLC13A3, GDI2, GPR18, HLA-DRA, PLA2G2E, TAF1A, GNGT1, HSDL2, TEX9, SPAG6, BSG, RPL19, PIBF1, RPS20, TMEM242, NIPBL, SNX3, ARG2, SCN9A, CD69, RLIG1, DNAH17, CRAT, MOBP, ZNF566, CFHR5, HSP90AB1, ABCD3, SMARCAD1, TMTC2, TCF20, AHR, SLC25A1, KIF27, VPS35L, STARD10, SLC25A47, PSMF1, XXYLT1, EPGN, CAPZB, PIGK, OSBPL8, ABCD2, LYPLAL1, CCNY, SOX5, MFF, CASP5, NUP58, OR4K14, NBEAL1, TYW3, JAK2, NKX2-3, CHMP4A, CENPN, HIGD1A, ERGIC2, ARHGAP29, HNRNPM, TENT2, ODR4, NT5C2, TMEFF2, FOXE1, ATP6V0B, STX12, AGPS, ADGRA3, ZC3H13, FOXP2, CPA3, SAFB, IL13RA2, SRP14, PANK2, SCN2A, CFAP54, LRRC39, UNC119B, HEBP2, MYL6, MT-ND6, SPATC1L, XRN1, PRDX6, RPS17, FKBP1A, VPS54, ZNF676, DEXI, SMG1, FBXO43, IK, BLTP3B, FBXO22, PGAM4, MRGPRE, TLE5, OR8H3, UBE2R2, GFRAL, IGLON5, TCEAL3, TAF1D, RALYL, ATP6V0E1, DUSP19, LRRK2, USP22, PLCB4, CBR1, WASHC2C, VAMP5, PFDN5, TBX3, XKR8, PSMA7, EIF4G2, MYSM1, RAB3IP, C6orf15, FBXW7, CFHR2, RPL18, APOC3, ADGRL4, RSRC2, PIAS4, MAD2L1, GABPB1, ODAM, RAP1A, ZDBF2, HELQ, RAB3GAP2, PNKD, IDH2, CDC5L, ATF5, KBTBD3, UBA5, DPY19L1, SNRPB, YWHAQ, NUDCD2, SEMG2, HPGD, HES3, PDE1A, CFAP68, SBDS, TRAK2, MUC12, PFN3, EDNRB, TBATA, ZBTB38, DRICH1, FBXW5, SSU72, OR2A42, RBMY1B, CNTN1, IPO8, FSIP2, MRPL36, HOMER2, OR52N4, ARPC3, DEPDC1, TEX12, C4orf50, CEP44, EXOC5, RIOK1, LMBRD1, DNAJB4, RPL7A, ZPBP, PLEKHA3, ESF1, STXBP4, PRPF8, ITPRID2, PRPF40A, ZDHHC8, CYB5D2, H2BC21, BAZ2B, PNPT1, GAGE12C, DEFB128, CA2, S100A11, PPP3R1, SLCO1B1, ATP5F1E, STXBP3, FBXO17, NOP10, INSYN1, MAPKAPK2, OR5D18, ANGPTL1, FNDC8, TPGS2, CLDN8, EPHA6, NRG4, RPL6, IZUMO2, C14orf39, PIK3C2G, SI, ALCAM, SLIRP, MSH4, SPART, GOLGA6L4, TRH, EEF1E1, DTWD1, SPINDOC, DGCR6, NAA15, OR5AP2, GPBP1L1, ZNF587, TSGA10, GNB1, ZC3H7B, PCMTD1, MARK1, GABARAPL2, RWDD3, ENPP5, CD36, OR6C74, TMEM65, BANK1, CERCAM, CCDC88A, ZMYND10, UFSP1, KIF4A, PRR30, SEMA3E, GLTPD2, NHLRC2, PCLO, ZNF814, MSMB, RPS4X, FAR1, NDUFA1, CADM2, DNM1L, NPM1, OR10K1, ALX1, FXR1, KCTD3, SYT4, RGL2, ZMYM4, TANK, NDUFC2, KHDRBS1, OR5T1, OR5B17, ZNF804A, ABAT, RPS11, RERE, HDAC2, CHCHD2, CORO7, PPP4C, PHF2, TEX15, ROPN1L, SPRYD3, MEX3B, CNPPD1, DUSP15, SMNDC1, CAPS2, NXPE2, PIK3CA, NF1, ZNF90, IFT88, SMCP, MZT2A, ITGAV, SPATA1, LYPD4, SRRM2, ZNF417, CHEK1, ILF2, RBMS1, AP1AR, CCDC7, LRRC18, EEA1, PSMA6, OAF, UBQLNL, TUBA4A, STRN3, POTEC, NBEA, YEATS4, TRAT1, RADX, IAPP, GPX4, OR8B8, DNAL4, OR13D1, GDPD1, ABHD13, CLEC12A, HDAC11, MAP4K5, C18orf54, TAS2R50, FABP4, ZFAND3, OR5T3, NECAP2, FAM227B, PLCZ1, GNAS, CAPNS1, BUD23, HAUS1, HS2ST1, GADD45G, TXNDC9, FNTA, SKIL, SYCP2, CD226, VARS1, COX6A1, ADGB, VAV3, SART1, HBA2, UCHL5, CLCN6, SLC16A7, NMRAL1, SERINC2, KCNT2, CAMSAP2, STATH, PABPC1, RNASEK, ECHS1, PRKG1, PYCR2, TMEM147, MGAT4C, OR4C6, MIEN1, USP53, SKA2, RPL24, FCHSD1, ANAPC5, CRABP2, NRARP, GTF2F1, OR2M2, DEPDC4, FDCSP, POU2F1, OR6K6, KLHDC3, PPIP5K2, RING1, HMGB4, CNTNAP4, YTHDC1, OR10R2, SLC2A4, SLITRK6, CABCOCO1, INSIG2, KLHL10, GPR157, RPS15, TMEM106B, GXYLT1, KERA, ISYNA1, OR8J1, ROCK1, GOLGA6L2, HDLBP, MXRA8, SORD, TMA7, HPCA, GORAB, PARP8, HNRNPD, PTBP3, EXOC6, DTD2, NBR1, NUP42, WDR47, TRIM37, SKA3, STEEP1, RANBP9, ZDHHC13, THRA, PSMD6, NAPA, TAX1BP1, RGPD3, DNAJB14, DYNC2H1, SCN1A, UXT, MT1X, CNOT6L, KIF20B, ELF1, EPC2, SCOC, FLRT3, SLC4A10, SERPINB4, RNF114, PTPRU, ZG16B, MT-ND3, ARSK, CYS1, PPFIA2, CSMD3, CEP350, FPGT, SEMG1, SLU7, SLC45A4, TBXA2R, CLK4, ANGPTL3, TM9SF3, MTERF3, ADAM29, PCYT2, LGSN, CAMTA2, CHL1, TNP1, PDGFC, SPAG4, APOBEC4, ZCCHC14, CENPC, MIDN, TOP2B, ASB17, TMEM106A, IBTK, PHF7, RPL27A, MT1A, GLIPR1L1, PMS1, SPIC, DNTTIP2, ARHGEF39, MVK, TMX3, ANKRD50, HSPA4L, RPL30, ARIH2, ARHGAP12, STARD7, WDR83OS, RPL27, SH3GL3, HINT1, SAMD3, ZDHHC19, NAV3, RPS13, SLC35F5, LTBP4, NEXN, DACT3, MRPL51, PUS7L, MIA2, SEPSECS, UBR3, XKR7, MED13, DPM1, SIAH2, ERH, MAML1, RCOR3, EDEM3, SH3GL1, TAAR8, CCT7, CAPN7, TBK1, AKAP9, NDUFA12, PPP1R12A, ARRB1, ARHGDIA, DNAH6, CAT, OR10C1, CLPX, OR6C75, OR6C3, HCN1, THNSL1, ABCA5, UQCRQ, CFHR1, CCDC122, ADAM7, ERCC8, DDX3X, OR8K3, EPAS1, KITLG, OR52E6, CCL20, RNF151, FBXW10B, ADAMTS20, DENND4C, MYBL1, WDR17, SYCP1, GRID2, ERI2, HSP90AA1, HAGH, ACVR2A, TRAPPC6B, FAM91A1, DMBX1, GUF1, FYB1, TNFRSF12A, TMEM135, PPP3CB, PRR23A, ZDHHC21, TECRL, LRRIQ1, CT47B1, PAK2, KLRF1, CLN6, PGK2, SF3A2, SLC38A7, PRELID3B, SMAD4, RPS24, ACP6, KRTAP5-2, IL13, HSD17B13, OR6C6, AMTN, SMC1B, NAALAD2, DORIP1, TPBG, NDUFA7, KIAA0825, MPIG6B, RPS16, NVL, BRD2, MRPS21, TRAPPC1, STYX, RPL28, PPP1CA, RCE1, WDR77, CACNA2D1, COL24A1, RPL35A, RPS19, CFHR3, PLLP, MANEA, CCDC14, ZNF148, CLEC1B, DEUP1, SKIC3, SFMBT2, E2F4, BMI1, UNC13C, HELLS, RPL36, CWC22, NDST4, ZNF837, CINP, NOL4, POLD3, GOT2, GUK1, FAU, SELENOP, PTPN22, CCDC178, SLC6A2, SHOC2, MMAA, PEPD, ZNF738, JTB, PIR, AKR1B1, WDR97, SPAG7, MST1, ACSS3, ADAMTS6, PKM, FGF3, SLC27A2, TSPAN6, TOPBP1, MIGA1, SACS, CTDSP1, RPS15A, RNF180, VRK1, NEDD4L, CDC37, SLCO1C1, STAT6, UBB, RPS27A, CRIP2, ADAM23, EQTN, NUDT17, ZBTB7A, LPCAT2, LRRN3, GOLT1B, ELOA, ROGDI, WDR35, SRP54, CFL1, ACTG1, RPL23, SLC43A2, TAS2R14, HERC5, ANAPC1, ZSWIM2, OR4A16, LMNB2, FAM221A, DCAF6, TRIM51, DIAPH3, JAK1, GORASP1, RPGRIP1L, C4orf33, MS4A3, TMCO2, VWC2L, MOSPD2, YWHAG, MAP3K7, CCL19, BRIP1, SLC33A1, ZCWPW2, SLC6A14, NPIPB15, CCT6A, TMEM14C, LASP1, ATG4C, RASA2, ALB, RIMBP3, TRMT61B, DCAF1, GEN1, OR8I2, MT1F, NKX3-1, COL11A1, DENND4A, ATF2, GALNT13, TSLIG3B, KLRC2, RPS3, FAP, H2AZ1, BCAT2, DNM3, HORMAD2, SGCZ, SLC25A40, CCT6B, FAM47E, SP6, SPANXC, OR4K1, GK5, DUSP1, PCDH15, SCN7A, CHORDC1, DEFB112, KLRC4, RNPC3, MYO3A, MRPS15, PFN1, PSMB2, KLHDC1, IER2, MRPS11, RFX6, CBLB, KIF17, IFI44L, RTF2, ZNHIT6, ATP11B, DYNLL1, IVNS1ABP, ASB5, SLC25A42, STXBP5L, CUL2, BTNL8, ODF1, ULBP2, AMY2B, UROD, OR6C76, GPI, OR8H1, CNDP2, DGKH, CENATAC, GFM2, TMEM258, RPS12, ANGPTL5, B3GALT2, NLGN1, RABGAP1, AMZ2, CYP4Z1, DOHH, RNF17, FOSB, PALS1, SCYL2, ZNF273, PPDPF, MYH7B, TFPI, DDX1, WDR89, OR4K2, ZNF254, C9orf153, CSNK1D, BOLA3, MYDGF, TCAP, TMED2, PTP4A1, CEP78, ADGRB3, PPP1R7, GOLGA6C, CCNC, HNRNPR, NECTIN3, ATP6V1G3, KIF2A, C8orf34, TMEM218, GRIK2, CHML, NUFIP1, RGS1, OTOGL, EFCAB13, MFN2, NFXL1, TARDBP, ZNF737, OR5K3, RFC3, MT1G, NDRG1, DSTN, CSNK1G3, ECHDC1, C1QL1, GYPA, ARF1, CHD9, PDE6C, GMFB, SV2A, RPL37A, BLZF1, ERO1B, AK2, FANCM, ATAD1, ZCCHC4, PSMB10, APPL1, TUBG1, OR51A2, FASTKD2, ATPAF2, DMXL2, GARIN1B, TC2N, WASHC4, UQCR10, FBXL13, NCOA1, RBM14, HCK, CTNNA3, GABRA1, NANOGP8, WDR49, LNPK, LRRCC1, CDC73, PLA2G4A, AP1B1, RPL10A, IKZF2, TMEM256, CHMP1B, STARD6, TRIM28, OR2L8, AP5M1, TTLL7, ZNF492, ZNF107, ADAM32, ACO2, VPS13C, KCTD10, VAMP4, DDX3Y, PDZD8, CCDC142, BRMS1L, ELMOD2, CRISP3, OR4A47, BRIX1, MPDZ, GSTM1, GULP1, LYLDT1, YY1AP1, EIF3L, SLC16A11, ANKRD30B, CPNE8, KARS1, TTK, RIMKLB, STEAP1, APC, BROX, PTPRK, LELP1, ZMYM2, CIB1, LYST, C2CD5, INTS13, FAM76B, PIK3C2A, RBBP5, KRTAP4-8, SPAG17, GLIPR1L2, FOXN2, SNX10, NOP2, FOXD4L6, COX6C, MRE11, ANKRD33B, STK36, EIF2S1, TMBIM4, CEPT1, GCA, CDH9, SLCO1A2, DDX20, TRAPPC2L, CBX6, NEK1, CLU, EIF3I, SPECC1, TPT1, RALGPS2, METTL25, GPR22, DCUN1D4, CEP112, CYTH2, GKAP1, NPR1, MYCBP2, STX17, HSPB1, DRD4, SIRT2, MECOM, NPC2, STAU2, SHPRH, AGMO, RXFP2, ZPLD1, RPL14, PRPF39, CALM3, C6orf132, TTC9B, DDX11, PRY2, ADGRL3, NPBWR1, KLRC3, DNAI4, HDGF, RAB11FIP2, AKAP11, SLC35H1, RPL35, OR4C11, PTGS2, AK4, CANX, OR8H2, TAF10, DYNAP, RAB13, YME1L1, POLR2A, RAB23, ANXA11, UGT2B4, PTH, MED21, TMPRSS11A, H3-3B, RABGGTB, KLF11, ZBBX, CEP85L, PSMB6, MCF2, ATG3, MT2A, PIGY, MOXD1, MORC3, SMC4, RTKN2, MPC2, NDUFA13, ZPR1, MPHOSPH9, RPS5, CYLC1, CSK, LIPJ, ZC3H8, ELAPOR2, RPL38, YY1, EIF3D, NAGK, MUC20, ERBB4, UCHL1, PACS2, CCDC181, TINAG, RGS18, MAPK3, MPHOSPH10, RPS6, FAM185A, ADGRL2, JUP, VPS13A, BBOX1, SLC5A10, HACD1, MAEL, ACTB, RNF19A, NEK7, AGR3, ZFYVE26, TAS2R10, LIPN, NUP188, SOWAHC, ODC1, TRMT1L, PTBP2, FNBP1L, LTN1, IFNA21, RACK1, PLSCR4, TCP11, SHOC1, ZNF257, CYLC2, LTA, FGF7, OR52E8, GPR180, KRTAP19-7, YIPF4, SNRPD2, MTX2, SUPT20H, SLC35C1, UGGT2, CEP135, NRDC, TMPRSS2, QSER1, RAB1A, NME4, DMTF1, RAD17, MMS22L, CALB1, NETO1, TMEM126B, MTHFD2L, CNOT2, CSN3, ARID4B, LGALS1, PHIP, ARL6, FAR2, CDK4, PPEF1, OR2T5, FAM81B, LIPI, RBM25, MT-CO1, UCHL3, UBA1, BORA, RPL41, ZFAND4, ARFIP2, CBR3, SAP18, NUF2, PTPRC, SLF1, ABCA8, PHB2, GLMN, NUP37, LY6G6C, TTLL8, EVX2, SPO11, PDCD4, MDK, FNDC3A, UGT2B28, DOCK7, PLA2G6, TRPC6, PGLYRP4, ZNF276, MAPK10, DIS3, NMU, CCDC186, LYZ, RPL3, SNRNP200, DSG1, SNX16, KBTBD6, ORC4, DNAAF3, ACTR1A, RPS7, PPFIBP2, CLEC4D, AZI2, ZBTB41, PRKACB, SRSF9, NDFIP2, RAP1GDS1, COX4I1, TSSK6, OR6N2, ZNF583, TPGS1, SLC7A11, CCT3, ULK1, CATSPERT, SLC4A7, CHUK, TIA1, SERPINI2, CYP26C1, NXT1, ARL2, PHTF2, GNG4, MAP1LC3B2, C12orf57, BRDT, DAZ1, CNTLN, RAB5C, COX6B1, CCDC34, RNF38, FLOT2, RBM44, TAPT1, MTF2, CFH, NARS1, RHBDF1, RMP64, DHRS3, CHIC2, CD2AP, ZC3H15, FUBP1, OR13G1, KAT7, USP25, ZNF506, SPATA18, SNAPIN, ADIG, FCHO2, MORF4L1, SAMSN1, PPM1B, FGF11, GOLGA8A, GTSF1L, ATRNL1, PAN3, USP34, LENG8, RAB3B, ARF3, OR8B2, ARAP2, FGG, LIAS, ZDHHC17, DHX57, TMTC3, EPHA7, CSTB, TOMM40, CDK1, COPG1, H2AC18, MMUT, ZNF326, CHMP2B, HAT1, CACNG7, SLC45A3, TLCD4, MND1, OAZ1, RPS25, LDHB, CTSC, ARL13B, VIP, ATP5MC1, OR5M3, GPRC6A, COMT, ASPM, CAVIN3, ATP2B1, KIF23, TGFB1, MIPOL1, MINPP1, ME1, OR5H1, NUDC, ATP5F1B, DBI, NAA16, MEIOC, BRAP, CFAP276, OR1S1, HSPA8, CNNM2, IQUB, TRIR, EPHA5, RRP15, KTN1, CUL3, FTL, CYP2R1, BNIP2, CSPP1, YTHDC2, DCLRE1A, MIX23, MSH2, RAB40C, LRRC7, TMEM167A, GABARAP, HBQ1, ARL8B, CCDC88C, SHISA2, NDC80, STX7, ADAM33, HSPE1, ITGB3BP, PDE3B, TRPM7, DYNLL2, AGBL3, ARFIP1, SNX13, SSR2, TIAL1, SLC36A4, CASD1, AGTPBP1, TXNIP, AMBN, DPP10, EXOC1, CCND1, RIMOC1, ST6GALNAC3, RPRML, LUZP2, CKB, DUS1L, MS4A13, PRSS35, ARHGAP11A, SPZ1, TNNI3K, ING3, TYW5, MNS1, ORC5, CIRBP, TRPC1, CCDC144A, HFM1, ARID4A, APLF, UGT2B17, UBE2U, PTPN13, GPSM2, CD63, CFL2, CAPN1, WBP2, PLEKHA1, PAQR3, CCDC91, MAP4K3, CCDC82, SMG7, EFCAB7, DSC3, DCDC1, SCN3A, ESD, MTHFSD, MDGA2, CDC34, SMIM8, CSDE1, SCRT2, SLC26A7, BEX3, HERC4, GLRB, C19orf53, TJAP1, BTBD8, LCORL, UGT2B7, TBCA, CFAP161, GBP2, MYL1, UTS2R, CDK11A, ERCC6L2, KRTAP21-1, LPIN1, CNTN6, PARK7, NOC3L, RHOA, DDHD1, NRBP1, RNH1, TRAPPC8, SKP1, UBA3, KRT15, DNM2, GNAQ, KLRK1, METTL15, EEF1B2, CDC42BPA, CCDC102B, FOXJ1, POT1, CNNM3, AASDH, PLOD2, CCDC90B, TRHDE, POLDIP3, PTAR1, TM4SF19, RPL9, WDR91, DCUN1D1, GABRG1, RAB1B, ZNG1F, CTNNBIP1, PCBD1, PRKAA2, TAPBP, COX7A2, PRM1, CEP83, QRSL1, TAFA2, PPP1R42, COG6, TRMT10A, DDX5, RIMS1, ESPL1, EFR3A, FIRRM, DHX16, RAI1, LMNTD1, GLS, HNRNPC, CHD1, OR2Z1, COXFA4L2, KIAA0586, OR52A5, TAS2R8, CDH12, MIF4GD, RALGAPA1, ZFAND6, UBAC1, CLIC1, MAP3K2, DEFB105B, UTS2B, RSRC1, BMP8B, BAG6, TUBA1B, ITFG1, CCDC158, OR2G6, DYM, LRRK1, UBR2, RB1, DPH6, NACC1, PSD, CD248, SERPINB3, SESTD1, HS1BP3, FBXO5, RIOK2, TMEM121, SLC25A3, SRF, RDX, COPS2, CPLX1, PHF1, CD200R1, SGO2, RPS6KA1, ZRANB2, HECTD2, ETNK1, SLC46A1, UBC, DPY19L4, EYS, PAWR, ASPNAT, HYAL2, CCDC39, PPWD1, RAB18, SLC71A1, CENPV, ETAA1, ABCC9, SPCS1, FASTKD1, ATP5F1A, CES1, SBK2, KISS1, SESN3, ODF2L, CYB5A, KMT5C, DDX43, ABCF1, ADAM17, GLIPR1, STT3B, GLUL, UPF3B, PHLDA3, ZNF689, SCFD1, STPG2, RNF146, PDC, SLC35A4, PIK3C3, EEF2KMT, ZC3H18, DNAH14, NEDD8, AMN1, TBC1D19, UFC1, DCXR, HORMAD1, GRINA, CEP290, KIFAP3, SLX9, CRKL, SCLT1, AFP, PCBP4, ATP5MK, LUC7L3, CCDC134, GDAP2, ARHGAP35, TMEM232, TRDN, HNRNPL, SPACA4, PGAP1, ADRB1, PYHIN1, MEA1, ANKRD28, CARD9, RPLP0, DAGLA, CLEC6A, LRRC70, PLBD2, ANKRD26, EIF4G1, EIF6, RPL34, ANKRD30BL, DLGAP5, CDYL2, BRINP3, SMC3, SCAPER, CBX3, DAD1, DNAJC10, ERO1A, ARB2A, KLHL1, PPP4R4, CNBD1, C11orf58, H2AZ2, C1D, FBLN7, MCF2L, NGLY1, ELOVL4, OR6C70, TMEM38B, PRXL2A, CFTR, KIAA1586, STXBP5, RRH, CARM1, KIF14, C6orf58, GINM1, TBC1D3B, COX7C, OR51A4, FBXW4, TAS2R20, ADAD1, BRCA2, MAPK8, VCAM1, RPL29, TMEM260, FERRY3, ATAD2, OR8K5, MON2, TOGARAM1, SYNRG, RPL18A, RPAP3, CABS1, MEAF6, C11orf87, N4BP2, KLHDC8A, CSNK1G2, CDH10, ANKRD62, KYNU, CLIP4, IRAK4, POPDC1, EEF2, TCIM, CACNG8, PIGN, BRD9, MYO9A, FTH1, TOM1, ACP3, KRCC1, MED23, DEFB114, TDO2, FARSB, ZNF14, MAPK8IP1, RAD51AP1, ANKIB1, AP4E1, THAP2, FOXQ1, HLA-DQA2, NAP1L4, LLPH, YKT6, SPINT4, TAS2R19, UGT2A1, ST18, CALCRL, DYDC1, HID1, H2BC1, NUDT16, SLC17A6, ETNK2, APRT, TGM4, SKAP2, NKX2-8, SGO1, SULT1E1, TRAPPC5, RPL36A, RNGTT, VRK2, GC, DHRS13, BLTP1, CNTN5, DNAJC13, H3-5, OR5AK2, SPOPL, REEP3, PMCH, TFEC, TTC21B, VIM, CCDC150, HTN3, ATP5IF1, AHI1, ROBO2, NCAM2, TBC1D15, SPDL1, GCG, PLEKHB2, MTMR6, METTL14, SMC6, ANKRD12, CYB5R4, ACAD10, OLFM3, SMCHD1, KATNAL1, PGAP6, CABYR, DSC1, GIN1, LYRM4, MS4A7, C1orf216, TTC14, NACA, MTX3, ANTXR2, FIMP1, RASSF9, AIFM2, FUT4, HYOU1, ADAMTS19, MBD5, DR1, SUGT1, NKX6-2, SLC6A15, EIF4A2, SUSD5, SPOCK3, OR4K13, OR8K1, KIF21A, DYRK1B, CLDN5, BIRC2, WNT6, CCSER1, LMNTD2, ARMC1, PDE12, AKT1, COIL, GLYR1, SLAIN2, SYCP3, PFDN4, ASIC5, SPINK5, HOXB13, FSCB, POU1F1, UPK3A, GNRHR, BIRC3, SPMIP7, RPS6KC1, CDK17, RABL3, RPL13, BAZ1A, DIPK1A, CDH7, CEP63, MADD, NUMA1, OR1C1, DNAH12, CHPT1, LAT, DGKB, TMSB10, SPATA17, UACA, USP15, PYROXD1, CRISP2, PARPBP, ANKAR, FRS3, PRKD1, SLC38A6, JMJD1C, ELOB, CTDSPL2, CLK3, PTBP1, GRIA2, JUND, RPL8, ISLR2, ECI1, KXD1, C22orf39, DDX46, OSTN, IFT74, OR10G8, DCN, KLRC1, KRTAP5-4, FFAR3, MUC15, ST6GALNAC4, OAZ3, SEMA3D, RICTOR, GAL3ST4, TLL1, VWDE, NECAB1, CDSN, HOXB8, TMEM31, OTUB1, LRRIQ3, ANO3, WDR64, BPIFA3, BTAF1, NONO, KLHL42, RPL26, GOLGA6L1, TLE2, OR5J2, ZNF404, ABCA10, TPR, HOOK1, UGT2B10, RTCB, OR14A16, ANO5, UBE2D1, PRM2, RXRB, KLHDC8B, RTN4RL2, CNEP1R1, HMGCLL1, PIP4P2, TMEM208, PRR20C, RANBP3, AHCY, ADSS2, IPO11, SPMIP4, SPDYA, INPP4B, VDAC2, ZMPSTE24, ODF2, MBIP, G2E3, INTS12, SART3, COX5B, CIP2A, RIF1, MLF2, F13B, SEMA3A, REDIC1, POSTN, LRP1B, TRMT112, DZIP3, OSGEPL1, POLD1, KCMF1, FANCL, CSN2, RELCH, FAIM2, PTPN20, CDH18, HNRNPK, KIF18A, ZNF280D, PCNX4, GAS2L3, TSACC, DDAH2, PCDHA2, ELOF1, MSRB1, ARHGAP5, EHBP1, TAS2R13, GPR137C, ATM, MTMR2, CCDC25, DENND1B, CHMP2A, EED, ZNF428, GJB5, SAT1, TNFAIP6, TPK1, PARD6A, CUL1, STIL, IFNGR1, FLVCR1, CENPW, RUFY2, SAMD4A, MNDA, ZNF135, FBXO7, TUBGCP2, AKAP1, BASP1, GSTP1, LITAF, OR8U1, ACSBG2, PIWIL1, FAM161A, ISOC2, CD52, TTC6, OR52E2, PTCD3, DNAJC4, NAALADL2, FIS1, CPSF4, NAP1L1, CFHR4, SASS6, ZNF638, CDH19, CD3D, ATL2, COA3, CTU1, ALDH6A1, PPIAL4A, WDR3, ROCK2, OR10K2, TAS1R2, OR4P4, OR5K4, KDM4B, LRRC40, FSTL5, EEF1D, JMY, ESCO1, FAM133A, ITGA6, DTWD2, RABL2B, FAM135A, PSMD14, PIGF, MMAB, MCMDC2, FGFR1OP2, PPP1R11, TMX1, NPY5R, WASF1, GCLM, HBS1L, TMEM132C, SP5, TRPV2, VWA8, PALMD, WDR75, NTS, SLC61A1, HYCC1, OR2J3, ANXA10, DGCR6L, CST6, PISD, SDHB, FRG1, MT-CO3, TBCK, DLL3, GNPTAB, COX8A, SCRN3, ELP4, AGFG1, STK38L, RAD21, TMPRSS15, PHYHIPL, NDUFS8, PHF20L1, APH1A, RPL11, PLK4, RFESD, RBM26, USPL1, MMADHC, CALU, MORC1, MRPS18C, RASA1, CCDC18, OR4S2, SYT14, P4HA1, C11orf65, GSC, MYEF2, RERGL, CSN1S1, ADAM2, NRBF2, EPHA3, ABI1, NSUN4, MFSD8, PKN2, CNOT7, S100A10
